Gene lists read by software from the paper's tables and supplementary files (Rummagene). Names were converted to human gene symbols, whatever the organism studied; row order is not kept.

Genes (5): C4A C6 C3 C2 C5
Column: pone.0165911.s001.docx-1-Index
Caption: assembled by selecting a set of promoter-RBS components from the corresponding component libraries in **S1 File**  Supplementary Appendix A.(DOCX)  Click here for additional data file

Paper: PMC5104392
